Paper: PMC12367301
Source: Rummagene, which extracts columns of genes from supplementary tables. Genes are given as human symbols even where the study used another organism, and not in the table's order.

Column: mbc-36-ar91-s002.xlsx-Sheet1-Gene_Name
Genes (1717): AAAS, AACS, AAMP, AARS1, AATF, ABCA7, ABCB8, ABCC10, ABCD1, ABCF1, ABCF2, ABCF3, ABHD11, ABHD16A, ABHD8, ACAD10, ACAP3, ACOT7, ACOT8, ACP2, ACTB, ACTN4, ACTR5, ACVR1B, ADAM8, ADAMTS14, ADAP1, ADAR, ADCK1, ADCK2, ADCK5, ADORA2A, ADPRS, ADRM1, AEBP1, AFG3L2, AGRN, AGTRAP, AHCY, AIP, AKAP8L, AKT1, AKT1S1, ALDH16A1, ALDH1B1, ALDOA, ALG12, ALG3, ALKBH4, ALKBH6, ALYREF, AMDHD2, AMPD2, ANAPC2, ANKEF1, ANKRD13B, ANKRD13D, ANKRD16, ANKRD39, ANLN, ANO9, AP1B1, AP1G2, AP1M1, AP1M2, AP2A1, AP2M1, AP2S1, AP3D1, AP4M1, APC2, APH1A, APLP1, APOBEC3D, APOE, ARAF, ARF1, ARF3, ARF5, ARF6, ARFGAP1, ARFGAP2, ARFRP1, ARHGAP11A, ARHGAP27, ARHGDIA, ARHGEF1, ARHGEF11, ARHGEF16, ARHGEF19, ARHGEF2, ARHGEF39, ARID3A, ARL2, ARL6IP4, ARL8A, ARMC6, ARPC1B, ARPC4, ARRDC1, ARSB, ARTN, ASCC2, ASF1B, ASL, ASPSCR1, ATAD3A, ATAD3B, ATG101, ATG13, ATG2A, ATG4D, ATG7, ATG9A, ATP13A1, ATP13A2, ATP2A3, ATP6AP1, ATP6V0B, ATP6V0C, ATP6V0D1, ATP6V0E2, ATP6V1F, ATP9A, ATPAF2, ATRIP, ATXN7L3, AUNIP, AUP1, AURKA, AURKB, AVL9, AXIN1, B3GAT3, B3GNT4, B4GALT2, B4GALT3, B4GALT7, BAD, BAG6, BAIAP2, BAK1, BANF1, BAP1, BBC3, BBLN, BCAP31, BCAS4, BCKDHA, BCKDK, BCL2L1, BCL7B, BCL7C, BCL9L, BGN, BICDL1, BIRC5, BLM, BLTP3A, BMP1, BMP7, BMP8B, BOP1, BRAT1, BRCA1, BRD9, BRF2, BRI3BP, BRMS1, BRPF1, BRSK1, BSCL2, BSG, BTBD2, BUB1, BUB1B, BUD23, BYSL, C11orf68, C19orf25, C19orf53, C1QTNF6, C1orf159, C20orf204, C6orf136, C6orf47, CABLES2, CACFD1, CACNA1H, CACNB3, CACNG4, CACNG6, CALM3, CALR, CAMSAP3, CANT1, CAPN1, CAPN15, CAPN5, CAPNS1, CAPZA1, CAPZB, CARD11, CARM1, CARS1, CASP2, CBX4, CBX8, CC2D1A, CC2D1B, CCAR2, CCDC106, CCDC124, CCDC134, CCDC137, CCDC167, CCDC185, CCDC22, CCDC86, CCDC9, CCM2, CCNB1, CCNB2, CCNF, CCS, CCT3, CD276, CD2BP2, CD37, CD72, CD74, CDC20, CDC25A, CDC25C, CDC34, CDC37, CDC42SE1, CDC45, CDC6, CDCA2, CDCA3, CDCA4, CDCA5, CDCA8, CDIPT, CDK10, CDK12, CDK16, CDK2, CDK2AP2, CDK3, CDK5, CDK5RAP1, CDT1, CDYL, CEACAM20, CELSR3, CENPF, CENPI, CENPL, CENPM, CENPO, CEP250, CEP55, CEP85, CERCAM, CERS2, CFL1, CGA, CGN, CHD3, CHD4, CHLSN, CHMP1A, CHMP6, CHMP7, CHPF, CHST14, CHTF18, CIAO2B, CIAO3, CIT, CIZ1, CKAP4, CKAP5, CLCN2, CLCN7, CLDN7, CLIC1, CLK2, CLN6, CLPB, CLPTM1, CLPTM1L, CLSPN, CLTB, CNIH2, CNNM3, CNOT12, CNOT3, CNP, CNPPD1, CNPY3, CNTROB, COA6, COASY, COG4, COG8, COL10A1, COLGALT1, COMMD4, COMMD7, COPA, COPE, COPG1, COPS6, COPS7A, COPS7B, CORO1A, CORO1B, CORO7, COX10, COX6A1, CPNE1, CPSF1, CRABP2, CRELD2, CRYBG2, CS, CSK, CSNK1D, CSNK1G2, CST1, CST2, CSTF1, CTBP1, CTDP1, CTNNBL1, CTPS1, CTSA, CTSB, CTSD, CTTN, CTU1, CUEDC2, CUL7, CXXC1, CYBA, CYBC1, CYC1, CYP27C1, CYP51A1, CYTH2, DAG1, DAGLB, DAP3, DAPK3, DARS2, DAXX, DBNDD1, DBNL, DCAF1, DCAF12, DCAF8, DCTN1, DCTN5, DCTPP1, DCXR, DDA1, DDOST, DDR1, DDRGK1, DDX31, DDX39A, DDX41, DDX42, DDX49, DDX54, DDX56, DEDD, DEDD2, DEF6, DENND1A, DENND4B, DGAT1, DGKZ, DHRS13, DHTKD1, DHX16, DHX30, DHX37, DIAPH1, DIP2A, DNAAF5, DNAJB2, DNAJC11, DNAJC14, DNAL4, DNASE1, DNASE2, DNM2, DNPEP, DNTTIP1, DOHH, DOT1L, DPAGT1, DPM2, DPP3, DPP7, DPP9, DRAP1, DRD4, DSN1, DTL, DTX2, DTYMK, DUS1L, DUS2, DYNC2I2, DYNLRB1, E2F1, E2F7, EBP, EDC3, EDEM2, EEF1A2, EEF1D, EEFSEC, EFTUD2, EHBP1L1, EHMT2, EIF2AK1, EIF3B, EIF4G1, EIF5A, EIF5AL1, EIF6, EIPR1, ELF3, ELF4, ELK1, ELMO2, ELMO3, ELOA, ELOF1, ELOVL1, EMC9, EML3, ENTHD1, ENTREP3, EPHA1, EPHB2, EPHB4, EPN1, EPS15L1, EPS8L1, ERAL1, ERCC1, ERCC2, ERCC3, ERCC6L, ERG28, ERGIC3, ESCO2, ESPL1, ESPN, ESRP1, ESRP2, ESS2, EVI5L, EVPL, EWSR1, EXO1, EXOC3, EXOC3L4, EXOSC4, EXOSC5, EXOSC6, EZR, F11R, FAAH, FAAP100, FAAP24, FAM174C, FAM3A, FAM50A, FAN1, FANCI, FARS2, FARSA, FASN, FASTK, FASTKD4, FBXL6, FBXO6, FBXW5, FDPS, FDX2, FDXR, FEN1, FGD1, FGFR4, FIBP, FIRRM, FKBP15, FKBP4, FKBP8, FKBP9, FLAD1, FLOT1, FLOT2, FLVCR1, FLYWCH1, FMNL1, FN3KRP, FOXH1, FOXM1, FOXP4, FOXRED1, FSCN1, FTSJ1, FURIN, FUS, FXR2, FZR1, G6PC3, G6PD, GABRD, GAK, GAL3ST4, GALK1, GALM, GANAB, GAPDH, GATAD2A, GBA1, GBGT1, GDI1, GET3, GFUS, GINS2, GINS4, GIPC1, GIT1, GLE1, GLI4, GLMP, GLRX2, GLT6D1, GLYR1, GMEB2, GMIP, GMPPA, GMPPB, GNA12, GNA15, GNAI2, GNB2, GNB3, GNL1, GNL3L, GNPDA1, GPAA1, GPAT4, GPATCH3, GPHRA, GPR137, GPR35, GPRIN1, GPS1, GPS2, GPSM2, GRAMD1A, GRB2, GRINA, GRIPAP1, GRK2, GRN, GRWD1, GSDMD, GSK3A, GSS, GTF2H4, GTF2IRD1, GTF3C1, GTF3C2, GTF3C4, GTF3C5, GTSE1, GTSF1L, GUK1, GYS1, H1-10, H1-3, H2AC18, H2AC21, H2AC7, H2AX, H2BC11, H2BC12L, H2BC13, H2BC14, H2BC15, H2BC17, H2BC26, H2BC3, H2BC5, H3C4, HARS1, HAUS7, HAX1, HCN2, HCN4, HDAC10, HDGF, HEATR3, HECTD3, HELZ2, HES6, HEXA, HGH1, HGS, HHLA2, HIF1AN, HLA-A, HLA-E, HMCES, HMG20B, HMHB1, HMOX2, HNRNPCL1, HNRNPUL1, HOMER3, HPCA, HRAS, HROB, HS1BP3, HS6ST1, HSD3B7, HSH2D, HSP90AB1, HSPB1, HSPBP1, HTRA2, HTT, HYOU1, IARS2, IDH2, IDH3G, IDUA, IER5L, IFI35, IFT140, IGHMBP2, IGSF3, IGSF8, IKBKE, IKBKG, IL10RB, IL12RB1, IL17RC, IL31RA, ILF3, IMPDH1, INHA, INHBA, INO80B, INO80E, INPPL1, INTS1, INTS11, INTS3, INTS5, INTS7, IPO13, IPO4, IPO9, IQCE, IQGAP3, IRAK1, IRF1, IRF3, IRF7, ISG20L2, ITGAL, ITPKA, ITPR3, JCAD, JMJD4, JMJD6, JOSD2, JPT1, JUP, KAT7, KCNF1, KCNG1, KCNK12, KCNK15, KCTD13, KCTD17, KCTD20, KCTD5, KDELR1, KDELR2, KDM2A, KEAP1, KHK, KIAA2013, KIF11, KIF15, KIF20A, KIF22, KIF23, KIF2C, KIF4A, KIF4B, KIFC2, KIFC3, KLC2, KLHDC3, KLHDC4, KLHL17, KLHL22, KMT5C, KNL1, KPNA2, KPNA6, KPNB1, KPTN, KRI1, KRT18, KRT19, KRT26, KRT79, KRT8, KSR1, LAMA5, LAMTOR2, LAPTM5, LARP1, LARP4B, LASP1, LCE1A, LDOC1, LEMD2, LENG1, LGALS3BP, LGALS9, LHFPL5, LIG1, LIG3, LIMD1, LIME1, LINGO1, LLGL2, LMAN2, LMF1, LMF2, LMNA, LMNB2, LMNTD1, LMTK2, LMTK3, LONP1, LPAR2, LPCAT1, LPCAT3, LRFN1, LRFN3, LRFN4, LRP8, LRR1, LRRC41, LRRC45, LRRC61, LRRC8E, LRSAM1, LSM12, LSM4, LSR, LTAP1, LTBR, LY6E, LY6H, LYPLA2, LZTR1, M6PR, MACROD1, MACROH2A1, MAD1L1, MAD2L1, MAD2L2, MADD, MAF1, MAGIX, MAN1B1, MAN2B1, MANEAL, MAP1S, MAP2K2, MAP3K11, MAP3K9, MAP4K1, MAP4K2, MAPK12, MAPK13, MAPK3, MAPK8IP2, MAPKAPK2, MAPKAPK5, MARCKSL1, MARK2, MAST2, MAZ, MBD3, MBOAT7, MCM10, MCM2, MCM3, MCM4, MCM5, MCOLN1, MCRIP2, MCRS1, MEA1, MED12, MED15, MED16, MED24, MED25, MED29, MEF2D, MELK, MEN1, MEPCE, METTL13, METTL25B, METTL26, MFAP2, MFSD12, MGAT4B, MGAT5B, MICALL1, MICALL2, MIF4GD, MIGA2, MIS18A, MISP, MKI67, MKS1, MLF2, MLST8, MMP1, MMP11, MOB3A, MOCS3, MOGAT3, MOSPD3, MOV10, MPDU1, MPND, MPV17, MR1, MRGBP, MRM2, MROH6, MRPL12, MRPL24, MRPL28, MRPL37, MRPL38, MRPL4, MRPL49, MRPS12, MRPS34, MRPS7, MSL1, MSTO1, MTG2, MTMR14, MTX1, MUL1, MVB12A, MVD, MVK, MXD3, MYBL2, MYD88, MYDGF, MYO1G, MYO9B, MZT2B, N4BP3, NAA10, NAA11, NAA40, NADK, NAGA, NAGK, NAGLU, NAGPA, NAP1L4, NAPA, NAPRT, NAT10, NAT14, NAXE, NBEAL2, NCAPG2, NCAPH, NCAPH2, NCDN, NCLN, NCOA5, NDC80, NDE1, NDRG3, NDUFS2, NDUFS6, NDUFS7, NDUFS8, NDUFV1, NECTIN2, NEK2, NELFA, NELFCD, NFATC2IP, NFKB2, NFKBIB, NFKBIL1, NFYA, NIPSNAP1, NKIRAS2, NME1, NME4, NMRAL1, NMRK2, NOC2L, NOC4L, NOL6, NOMO1, NOP14, NOSIP, NPEPL1, NPFFR1, NPLOC4, NR1H2, NR2C2AP, NR2F6, NRBP1, NRDC, NRF1, NRM, NSDHL, NSF, NSMF, NSUN2, NSUN4, NSUN5, NT5C3B, NTHL1, NTMT1, NUAK2, NUB1, NUBP2, NUCB1, NUDC, NUDCD3, NUDT1, NUDT16L1, NUP188, NUP210, NUP214, NUP62, NUP85, NUP93, NUSAP1, NUTF2, OAS3, OGDH, OGFR, OIT3, OPLAH, OPRL1, OR1L6, ORAI1, ORAI2, ORC1, ORC6, OS9, OSBPL2, OTOF, OTUB1, OTUD5, P3H4, P4HA2, P4HB, PACS1, PACSIN3, PAF1, PAFAH1B3, PAK4, PANK4, PAQR4, PAQR5, PAQR7, PARP10, PARP12, PASK, PAXX, PBK, PBX1, PCCB, PCDHGA5, PCGF2, PCIF1, PCLAF, PCYT2, PDAP1, PDIA4, PDIA6, PDXP, PEDS1, PEF1, PELP1, PES1, PEX16, PFKFB4, PFKL, PFN1, PGAP6, PGD, PGF, PGS1, PHETA1, PHETA2, PHF19, PHKG2, PI4K2A, PI4KB, PIAS3, PIAS4, PICK1, PIEZO1, PIF1, PIGO, PIGQ, PIGS, PIGU, PIH1D1, PIK3R2, PIMREG, PIN1, PIP4K2C, PIP5K1C, PKM, PKMYT1, PKN1, PLA2G15, PLCB3, PLCG1, PLD3, PLEC, PLEKHG6, PLEKHJ1, PLIN3, PLK1, PLOD1, PLOD3, PLPPR2, PLXNA3, PLXNB2, PMF1, PMPCA, PMVK, PNKD, PNKP, PNPLA6, POC1A, PODXL2, POLA2, POLD2, POLDIP2, POLE, POLG, POLL, POLM, POLQ, POLR1A, POLR2D, POLR2E, POLR3A, POLR3D, POLRMT, POMGNT1, POP7, POR, PPCDC, PPFIA3, PPIA, PPIL2, PPM1G, PPOX, PPP1CA, PPP1R11, PPP1R14B, PPP1R16A, PPP1R35, PPP2R1A, PPP2R5D, PPP4C, PPP5C, PQBP1, PRC1, PRCC, PRDX5, PREB, PRELID1, PRELID3B, PRICKLE3, PRICKLE4, PRKAR1B, PRKCD, PRKCSH, PRKD2, PRKDC, PRMT1, PRMT7, PRPF31, PRPF4, PRPF6, PRR14, PRR3, PRRC2A, PRRG4, PRSS22, PRTN3, PRUNE1, PRXL2B, PSAP, PSD4, PSEN1, PSEN2, PSMA7, PSMB2, PSMC3, PSMC4, PSMD13, PSMD2, PSMD3, PSMD4, PSMD8, PSME4, PSMG3, PSRC1, PTBP1, PTCD1, PTDSS1, PTGES2, PTGFRN, PTK2B, PTK6, PTOV1, PTP4A3, PTPN6, PTPN9, PTPRU, PTTG1, PUF60, PYCR1, PYCR3, PYGO2, PYM1, QPRT, QTGAL, R3HDM4, RAB11FIP1, RAB1B, RAB22A, RAB25, RAB26, RAB40C, RAB4B, RAB5C, RAB5IF, RAB8A, RABEP2, RABGGTA, RABIF, RABL6, RAC3, RAD23A, RAD51, RAD51D, RAD54L, RAD9A, RAE1, RALY, RANBP3, RANGAP1, RAP2C, RASSF7, RAVER1, RBCK1, RBM10, RBM15, RBM19, RBM38, RBM4, RCC2, RCE1, RCN3, RCOR2, RDH13, RECQL4, RECQL5, REEP4, RELA, RELL2, RELT, RENBP, RETREG2, RETREG3, REXO4, RFC2, RFNG, RGS14, RGS19, RHBDD2, RHBDF2, RHEBL1, RHNO1, RHOD, RHOF, RHOG, RHOT2, RHPN1, RIC8A, RIN3, RIPK1, RMND5B, RNASEH2A, RNF123, RNF19B, RNF208, RNF213, RNF216, RNF25, RNF40, RNPEP, RNPEPL1, RPL39L, RPN1, RPN2, RPP21, RPP25, RPRD2, RPS6KA1, RPS6KA4, RPS6KB2, RPUSD1, RPUSD3, RREB1, RRM2, RRP1, RRP12, RRP9, RTEL1, RTF2, RTKN, RUSC1, RUVBL1, RUVBL2, S100A11, SAC3D1, SACK1H, SAE1, SAFB, SAMD11, SAMD14, SAMD4B, SAP30BP, SAPCD2, SARS2, SART1, SART3, SASS6, SBNO2, SCAF1, SCAF4, SCAMP2, SCAMP3, SCAND1, SCARF2, SCO2, SCT, SCYL1, SDC1, SDC4, SDF4, SDHA, SDS, SDSL, SEC24C, SEC61A2, SECTM1, SEMA3F, SEMA4B, SEMA4C, SEMA7A, SENP3, SERINC2, SERINC5, SETD1A, SETDB1, SF3B2, SF3B4, SFXN1, SGSM3, SGTA, SH3BP1, SH3BP2, SH3GL1, SH3GLB2, SH3TC1, SHARPIN, SHC1, SHCBP1, SHISA5, SHKBP1, SHMT2, SIL1, SIN3B, SIPA1, SIRT6, SIRT7, SKA3, SKIC2, SLC12A7, SLC12A8, SLC12A9, SLC13A2, SLC15A3, SLC16A3, SLC17A9, SLC19A1, SLC1A5, SLC25A1, SLC25A10, SLC25A11, SLC25A19, SLC25A39, SLC25A44, SLC26A6, SLC27A4, SLC29A2, SLC29A3, SLC2A4RG, SLC30A7, SLC33A2, SLC35A2, SLC35A4, SLC35B1, SLC35B2, SLC35E1, SLC35H1, SLC37A1, SLC39A1, SLC39A3, SLC3A2, SLC44A2, SLC4A2, SLC50A1, SLC52A2, SLC5A6, SLC5A8, SLC61A1, SLC66A2, SLC67A2, SLC68A1, SLC6A8, SLC75A1, SLC7A5, SLX9, SMARCA4, SMARCB1, SMARCD2, SMG5, SMG7, SMG9, SMPD4, SMYD5, SNAPC4, SNRNP25, SNRNP70, SNRPB, SNX17, SNX27, SNX8, SOX14, SP1, SPAG5, SPATS2, SPC25, SPI1, SPINT1, SPINT2, SPIRE2, SPNS1, SPOUT1, SPPL2B, SPSB3, SPTBN2, SQSTM1, SRCAP, SRM, SRP68, SRRT, SSNA1, SSR2, SSRP1, ST14, ST3GAL4, ST7, STARD3, STAT3, STIL, STIMATE, STIP1, STK11, STK25, STK38, STOML1, STRA6, STX10, STX4, STXBP2, SUGP1, SUPT5H, SUPT6H, SUV39H1, SYNGR2, SYNGR3, SYNGR4, SYVN1, TAB1, TACC3, TACO1, TAF6L, TAGLN2, TANGO2, TAP1, TAPBP, TAPBPL, TARBP2, TARS2, TBCB, TBCD, TBL3, TCF19, TCHP, TCIRG1, TCTA, TEAD4, TECR, TEDC1, TEDC2, TELO2, TENT4B, TEX264, TFDP3, TFPT, TFR2, TGFBRAP1, TGM2, THAP7, THAP8, THEM6, THOC6, THOP1, TICRR, TIGD5, TIMELESS, TIMM13, TIMM17B, TIMM29, TIMM44, TIMM50, TIPE1, TJAP1, TJP3, TK1, TKFC, TLE3, TMBIM6, TMC6, TMED1, TMED3, TMED9, TMEM102, TMEM115, TMEM134, TMEM147, TMEM161A, TMEM177, TMEM250, TMEM270, TMEM41A, TMEM52, TMEM54, TMEM62, TMEM63A, TMEM63B, TMEM9, TMEM94, TMEM97, TMPRSS4, TMUB1, TMUB2, TNFRSF18, TNIP2, TNP2, TNPO3, TOM1, TOMM34, TOMM40, TONSL, TOP1, TOP1MT, TOP2A, TOP3B, TOP6BL, TOR1A, TOR3A, TP53I11, TP53I13, TPCN2, TPD52L2, TPGS1, TPM3, TPRA1, TPRN, TPX2, TRAF2, TRAF4, TRAF7, TRAFD1, TRANK1, TRAP1, TRAPPC14, TRAPPC6A, TRIM11, TRIM26, TRIM27, TRIM28, TRIM41, TRIM47, TRIM62, TRIM65, TRIP13, TRMT2B, TROAP, TRPC4AP, TRPC5, TSC2, TSC22D4, TSEN34, TSEN54, TSLIG3C, TSPAN17, TSPAN33, TSR2, TSR3, TTC31, TTC4, TTI1, TTI2, TTLL12, TTYH3, TUBA1A, TUBA1C, TUBA3C, TUBB, TUBB4B, TUBB8, TUBG1, TUBG2, TUBGCP2, TUFM, TUFT1, TWF2, TXLNA, TXNDC11, TXNRD2, TYK2, TYMS, U2AF2, UAP1L1, UBA1, UBAC2, UBAP2L, UBE2C, UBE2J2, UBE2M, UBE2O, UBE2Q1, UBE2S, UBL4A, UBL7, UBQLN4, UBTD1, UBTF, UCK2, UCKL1, UCP2, UHRF1, UNC119, UNC45A, UNC93B1, UNG, UQCRC1, URGCP, USF2, USP20, USP5, VAC14, VANGL1, VAPB, VARS1, VARS2, VAV2, VCF1, VCP, VKORC1, VPS25, VPS28, VPS33A, VPS33B, VPS39, VPS45, VPS52, VPS9D1, VRK3, WASL, WBP2, WDR1, WDR18, WDR24, WDR46, WDR55, WDR62, WDR76, WDR90, WDTC1, WRAP53, XPO6, XRCC1, XRCC3, XXYLT1, YARS1, YIF1A, YIF1B, YIPF2, YKT6, YWHAZ, ZBTB7A, ZBTB7C, ZBTB9, ZC3H18, ZC3H3, ZC3HAV1, ZDHHC12, ZDHHC18, ZDHHC24, ZDHHC5, ZFAND3, ZFP64, ZFPL1, ZFYVE19, ZGPAT, ZMAT5, ZMYM3, ZMYND19, ZNF16, ZNF205, ZNF217, ZNF263, ZNF282, ZNF335, ZNF358, ZNF408, ZNF414, ZNF428, ZNF467, ZNF496, ZNF512B, ZNF513, ZNF526, ZNF598, ZNF607, ZNF623, ZNF628, ZNF653, ZNF668, ZNF687, ZNF696, ZNF703, ZNF707, ZNF710, ZNF768, ZNF771, ZNF787, ZNFX1, ZNHIT2, ZP3, ZSCAN1, ZWINT
